Paper: PMC11374795
Gene lists read by software from the paper's tables and supplementary files (Rummagene). Names were converted to human gene symbols, whatever the organism studied; row order is not kept.

Column: 41598_2024_71421_MOESM1_ESM.docx-4-Gene
Genes (100): AASDHPPT ADAT2 ADAT3 AIRIM ALG13 ALG14 CDIN1 CDIPT CHCHD4 CIAO1 CIAO2B CINP DDX1 DDX52 DDX55 DHPS DHX33 DIS3 DKC1 DNAJA3 DNLZ DOHH DPAGT1 DPH1 DPH3 EEF1A1 EEFSEC ELAC2 ELP2 ELP6 FARSB FDXR FXN GBF1 GEMIN4 GEMIN6 GFER GGPS1 GLRX3 GNB1L GRAP GTF2H3 GTF3C4 GTF3C5 HMGCR HMGCS1 HSCB HSPD1 IK KRT8 LYRM4 MAT2A MMS19 MRE11 NDOR1 NELFCD NHP2 NOL9 NOP10 NR2C2AP NUBP2 OR7A17 ORC4 ORC5 OSGEP PAK1IP1 PGK1 PGS1 PKM POLR3H POP4 POP5 PPA1 PSMG4 RFC5 RPP21 RPP38 RTCB RTRAF SEPSECS SOD1 TELO2 THG1L TIMM10 TIMM22 TIMM29 TIMM50 TOMM22 TP53RK TPRKB TRMT5 TRMT6 TRMT61A TSEN34 TSLIG1 TTC4 UPF1 VRK1 WDR18 XRCC5

Column: 41598_2024_71421_MOESM1_ESM.docx-11-Gene_1
Genes (10): FEV HTRA2 OXCT1 PARL PTGES3 SEC22B SFXN1 TIMM29 TIMM9 ZRANB1

Column: 41598_2024_71421_MOESM1_ESM.docx-11-Gene_2
Genes (9): ATF2 FGFR3 FOXQ1 H4C1 MAPKAP1 SART1 SLC25A6 TIMM10 TIMM13

Column: 41598_2024_71421_MOESM1_ESM.docx-11-Gene_3
Genes (10): AGK BAG3 DHX9 EGFR EIF5B ITFG1 MICOS10 NDUFV1 PRDX6 TIMM8A

Column: 41598_2024_71421_MOESM1_ESM.docx-11-Gene_4
Genes (9): COX5A CTSA KLF15 KRAS MICOS10-NBL1 MPST NADK2 SFPQ TIMM8B

Column: 41598_2024_71421_MOESM1_ESM.docx-11-Gene_5
Genes (10): ANKS6 BAD HNRNPM NIT2 NUDC PRDM1 RIT1 SCO1 THOP1 UQCRFS1

Column: 41598_2024_71421_MOESM1_ESM.docx-12-Protein
Genes (5): ITFG1 SART1 SFXN1 TIMM8A TIMM8B

Column: 41598_2024_71421_MOESM1_ESM.docx-13-Gene_Symbol
Genes (99): ACTR10 AHSA1 ALKBH1 AP5M1 APEX1 ATP5MJ BOD1 C14orf119 CCNB1 CCNB1IP1 CCT4 CDCA4 CDKN3 CGRRF1 CHAC2 CHURC1 CINP CKS2 CNIH1 COA8 COX16 DAD1 DARS1 DLGAP5 DNAAF2 DNAJC18 DNAL1 EIF2S1 EIF3E ENY2 ERH EXD2 EXOC5 EXOSC3 FKBP3 GLRX5 GMFB GNPNAT1 GSKIP H2AZ1 HNRNPC HPRT1 ISCA2 JKAMP KIAA0586 KTN1 LRR1 LSM2 LYSET MED6 MKKS MNAT1 MRPL13 MRPL35 MRPL52 MRPS14 MTHFD1 NAA30 NEDD8 NUDCD1 NUF2 OLA1 PAK1IP1 PIGH PPM1A PPP2R5E PRMT5 PSMA3 PSMB5 PSMC6 RAN RDH11 RPL36AL RPS29 RTRAF SLIRP SNAPC1 SNRPD1 SNRPE SNW1 SOCS4 SRSF3 STOML2 STYX SUPT3H SYNJ2BP-COX16 TAF9 TIMM8A TMEM260 TMX1 TOMM5 TRMT5 TSLIG2 TXNL1 VRK1 VTI1B WDR12 YY1 ZNF410
